Paper: PMC8168789
Gene lists read by software from the paper's tables and supplementary files (Rummagene). Names were converted to human gene symbols, whatever the organism studied; row order is not kept.

Column: NIHMS1702004-supplement-tables2.xlsx-ATRAvsDMSO-GeneID
Caption: were upregulated on the transcript level as determined by RNA-seq (Figures S3E and S3F; **Table S2**)
Genes (1489): SELENOH DTX4 AQP1 DDAH1 CITED2 GALC NFATC4 KCNJ8 DDX60 SBK1 ADAMTS14 GYG1 CD274 STARD3NL CLGN TGFBR2 PITPNC1 SCRIB FILIP1L TNFAIP3 SEPTIN10 SMAD9 MGAT4A GPNMB CHPT1 SLITRK4 ZNF316 TNFAIP1 VDAC1 PILRB TRPC3 TSPYL2 FOSL2 RET UBE2R2 POC1B TRIM9 HEATR1 XKR5 UPB1 PCDHB14 ABCC9 GTF3C6 CCDC6 CHAF1A CARMIL1 PLA2G12A STAT4 SMTN GREM1 VSIR AHNAK2 CDH6 ENO2 LMNB2 SMAD7 ZFPM1 STC1 MMP11 TRIOBP TOX SRGAP1 PLAU EOGT CELF2 PDE4D EPHA7 NINL NEB MMD PROM2 MATCAP2 ENKD1 HTRA1 PDE11A ACTR2 KIF18B USP53 GPR35 SYTL5 DTD2 HSPB3 SLC15A2 KMT5C ENGASE DYNC1I1 ATP1B1 LRRC7 PYGO1 STARD8 ENOX1 APH1B CRABP2 MOB1B FUCA2 ISOC1 PDE3A GABRB3 UHMK1 PFKP UBE2Q2 CGNL1 IRX3 BMP7 NABP1 ANKRD1 HSPB7 GPM6B CTSV RAP1GDS1 AGAP3 RAVER1 PFKL PERP SCD SEMA3A C1orf159 ANO5 CARNMT1 SEL1L TMEM47 PARVA CAV1 RAB6A KRABD3 KCND3 PPP1R3A BCKDHB PCNT NLN TIGD5 SPC24 TMEM163 TOB1 CCDC142 CPT2 ARCN1 ARPC1B SMS DNAH2 PPCDC SGCG H3C13 HAUS8 ABTB3 SNX8 HIC1 TM4SF1 MAMDC4 UBE2E1 RYBP FSCN2 MAPK1IP1L FBXL6 MCM5 YWHAB HECW2 MGAT4C ITGB8 CNTNAP3 CRIM1 CLK3 PCYOX1 LRRC8D LACC1 RHOT2 FRMD4B TMEM263 YWHAQ ARAP1 ADAMTS17 MITF ANKMY1 SGMS1 ARFRP1 LONRF1 HSPG2 SFRP5 HOXB4 VEGFA H2BC13 SLIT2 TP53I3 DYNC2I1 TFG STARD4 TGM2 EDA BMP2 SHROOM3 CILP TXLNB ANXA5 SEPTIN7 PLD5 ITGB1 CEP131 TMEM40 WNT5B MARCHF1 AIDA H3C8 GINS4 EGLN3 MAPK13 SDC2 EMP3 SESN3 ARRDC3 FKBP1A EYA4 HTATIP2 RTN3 PLEKHA1 AVEN EME2 CCDC141 MAPRE2 PIM1 WDR4 CAB39L VWC2 KCNJ12 SUPT3H PLSCR1 PTPRG FZD8 PCGF5 PCDH9 RHPN1 SH2B1 KCTD12 EFHD1 SLFN13 ATP5F1B LAMP2 VWDE LGALS8 SLC38A2 ARF6 ITGA6 PDIA3 ATAD3A DAB2 ZNF653 RWDD2A CCDC85C HHIP SPTBN5 HIRIP3 YJEFN3 CSAD AMZ1 LZTS2 FANCG IMPACT PRKCH VSTM2L SLC35D3 FAM13A OBSCN HEATR5A ETFA DERL3 SIRT2 IFNGR2 NUP210 TACC3 CEP170 EME1 SEMA3C HSDL2 UGP2 DIAPH2 GPRC5B RASL12 TMTC1 KLHL41 EYA1 H4C2 LACTB CHSY3 DPY19L1 TSPAN12 DLAT YWHAZ MAPK12 ZNF814 PDHX KCNJ2 BBS7 TMEM230 NPPB AKIRIN2 HSD17B12 DNAJC15 RAB2A SLC16A3 CPPED1 RSKR BCL6 SNAP91 CNTN4 ADPRH GRIN3A PON2 GLRX TMOD2 SV2C NFKB1 MB21D2 HEY2 HSP90B1 OTUD1 DSC3 ITFG1 IER3 LRRC4B MLLT11 SLC2A1 TNNI3K SETD7 H3C10 ADRB2 C3orf52 DIPK2A SEMA5A GATB PPP3R1 TRMU PIK3CA DPF3 ZNF90 ARHGAP24 ARMH4 P2RY11 TPM2 RBMS2 ZNF707 EDNRA ITGB3 CRB2 PIP4P2 ST3GAL1 CASP9 ARHGEF25 RARB PCDHB10 DGKD MACIR RAB6B C21orf58 MAN2A1 TRNP1 SPINT1 B4GALT1 ATP5MF DOCK9 F3 ADAM10 DNAJB11 AZIN2 JMJD7-PLA2G4B BCHE TCAIM POLE TENM4 RAD51B FNBP1L S100A4 DKK3 ETV1 CCN4 CALR H3C12 PAPLN LURAP1 MEF2A RWDD2B HK2 PPFIA2 NCSTN SLC39A10 LGMN KIDINS220 TSPAN13 RAP2C SURF6 PKMYT1 TMEM267 CORO6 COL19A1 IRF6 ARID5B PPP2R2B HS6ST1 DAP RPS6KA5 PRNP GPC4 SMO GET4 CLU HOXB3 FDX1 CHML NCALD ASRGL1 SPRY2 FAM171B SLC7A2 ADAMTS5 TMED2 RGMB SELENOO DLC1 ASPSCR1 TAB2 ZBTB12 GSG1 CYP26B1 LANCL1 ENOX2 CCDC12 DNHD1 RAP2A PDGFB RGS6 ZNF76 APCDD1 ATP13A3 MANBA PPP1R1A LENG8 MXD3 RCAN2 ID3 PCDHB16 CLASRP ARHGAP31 TAF1C BMP5 SLC1A4 SLC12A2 PTBP3 COL7A1 FAT4 ITGA11 H1-5 LRSAM1 XRCC4 SIAE PPARGC1B PGRMC2 SEC31B VIPR2 ANO7 RADIL DDX60L TIPARP MLIP IVNS1ABP VPS13D SYNPO2 CCHCR1 REC8 TTC21A EEA1 IGFBP4 MYCN ZNF367 RBFOX2 CMYA5 PLP2 TICRR PTPRH IL18BP KCNA5 ARPC3 SLC44A5 PARM1 RAPH1 VMAC PALLD MVD POFUT4 CERS2 TM7SF3 BIK LYPLA1 NR3C1 SRPX TMC6 ABCC1 ARHGAP45 ABCD4 KDM3A MYO1B FER1L5 TMEM63A CSGALNACT1 SEMA3D SAT1 ATP6V1E1 IFITM2 BRINP2 MXRA5 SUN2 THOC3 SCART1 NCKAP1 SLCO5A1 SLC2A11 NBEAL2 SPATA25 SORT1 KCNQ5 CYSTM1 ST8SIA5 RAD9A L3MBTL1 MOSPD1 CAV2 AP1S2 DHRS3 CD36 SPOCK1 ARHGAP18 ADM ADAM9 DPYSL5 SPATA33 FASN ABCA1 CSPG5 ELL2 SCARB2 LYPD6 STK38L FAM229A HDGFL2 CCNYL1 CAPN15 SLC4A7 PFN2 PTPN21 TTC31 LMO4 ICA1 ACTR10 SLC16A7 PPARD PRR5 WNT5A SCP2 TAP1 GAS7 MYL12A PLXNC1 MCM2 TCTA FAM107A IFI16 CDKN1A SLC31A2 PPM1L NDUFB7 NDRG1 ATP8B1 GABRB2 NAA20 RCAN3 CAMK1D CACNA1H RAB9A PRKAA2 KDR LMOD1 BHLHE40 NREP ARL4D NPNT LIG1 SLC28A3 BEND5 RAB18 MAN1C1 ARL6IP5 OST4 GPR85 TMEM256 TINAGL1 PLPP1 SIPA1 GPR39 KANSL3 SIPA1L3 VCF1 TRAM2 NFE2L2 ZNF446 ALCAM MYBL2 ADAMTS8 TMEM43 CDH24 NEK10 SLC38A1 ZDHHC14 BCL2 ST6GAL1 BCL2L11 RAD23B ZBTB17 CCNJ LAMB1 GUCY1A2 EIF1B PALD1 MEIS2 CHRM2 PTGER3 BRICD5 DBNDD1 GCHFR AKAP8L MYL12B GNAQ CCDC146 TMEM44 RALB KRT10 MPP3 CUBN ACAA2 PREP ENPP1 PPP2R3B NDUFB3 SLC30A5 TSPAN11 ZDHHC2 ATP5MK RHOQ E4F1 RBM19 SORBS2 SOWAHC NDRG4 KRTCAP2 SCN9A PKD1L2 VAT1L CECR2 IRF2BP2 ATP5PB AK3 MSH5 SACK1B MNT TMEM120B EDIL3 SEMA3G TMEM139 FPGT-TNNI3K NDFIP2 EPPK1 ME1 SSR3 ANKRD18A ZC2HC1A NRAP FITM2 CKB S100A10 RGS4 NTN4 CNOT6 OSBPL8 PHACTR1 UHRF1 TSC22D1 HCN1 A2M PALS1 MLLT6 IQCE FHIP2A JARID2 AP1G2 ST3GAL2 HDHD5 EPHA4 CAPN2 PLEKHH1 CRYZ DIP2A C1orf35 GPD1L TIMELESS ST8SIA2 TFPT CAPN10 FAM149A PODN MAN1A2 KHDRBS3 CPT1A NUS1 VAMP3 ATXN7L2 DOCK5 LRAT NDRG3 ZNF692 ATP11C ASPN TRABD2B CORO2B ZSWIM5 GRB7 GHITM FLRT2 KIAA1614 FLCN MTSS1 DBP SLC35D4 POPDC3 ANXA2 KDM6B USP46 ANOS1 PPP1R12C CD44 DNAJB9 ROGDI SLC12A8 ANTXR1 ENTREP2 ZDHHC11 MNMIP1 EBF4 GDF15 LRATD2 GABRE FHIP1A HMCN1 DYRK2 NCAM1 PRRX1 MED14 PPP1R12B SLIT3 NMNAT3 VIPR1 FNDC5 HRK CHRM3 HMGB2 HRH2 AIF1L WDR62 WDR86 GJA1 EPN3 TNFRSF21 TEAD1 TNFRSF19 STXBP5 NUDT1 SHC3 ADORA2A BDNF EPHA6 MAPK1 RANBP9 PAG1 LIMS2 MYOM2 FBXL7 AKAP12 SIPA1L1 RORB LRRC45 DGKQ CEP250 PIK3R1 LGALSL GLIS2 N4BP3 G0S2 SIAH2 TECPR1 SLC2A9 KDM2B COL14A1 SLC30A9 SYTL3 FBXL17 CYP1B1 ADAMTS1 LDHA UQCR10 CDT1 MAP1B RAB20 IL17RB CDH13 AKIP1 RABL6 EPB41 COL12A1 EIF4EBP2 SLC44A2 JAZF1 FSD2 GAB3 GLS PFAS ACE2 NADSYN1 UBTD2 PLCXD3 CCDC9 FKBP9 ZNF726 STYXL2 PTPRM PGM2L1 SIVA1 PHGDH RAB4A CD24 SPX SHF HSPA5 SPRY4 CD109 COX7A2 COL2A1 CTSC SERPINH1 GUCY1A1 NUMA1 WDR54 QRICH2 JAG1 MIMS2 EMC9 LONP1 SKIDA1 PIGW MAP3K1 PDLIM1 PLCL1 PMP22 SLC2A13 PPP2CB GDF2 ATP5MC1 GLI4 ATAD1 EXOC1 SH2B3 CLSTN2 PRSS35 CXXC1 ADAM23 PKN3 GPRC5C DHRS13 TTLL7 PPP1R37 PRMT2IP CAPNS1 IREB2 KCNT1 ECI1 REPS2 OGFRL1 SNX22 FBN2 PTCHD1 TUBA1A LGR4 TARS3 COL8A1 GRK5 ENO1 KMT2B CXADR ZFP36L1 STAM ITGA10 CDC42 H4C5 CENPM ITGA5 ICMT NEURL2 RAB5A ZNF395 TOM1 FST RGS5 DIRAS1 FGF10 KAT2B GLYCTK IDE HEBP1 TRIM58 SYNC HDAC9 ARAP3 THOP1 KIFC1 FZD2 PPIP5K2 FNDC4 APOBEC3C ZSWIM9 FZD7 BRF1 SEC14L5 TLL2 LOC400499 MAOA CACNA2D1 GNPTAB SMTNL2 PFKFB4 DIMT1 PDCD10 AKR1B1 AGAP9 RASSF7 RIPOR2 BEX1 MYO18B CERS4 FRY CISH CEP128 GSE1 LDAF1 OPN3 SLC30A1 DENND4B SFI1 PCDH17 KCNV1 RELT MAPK8IP3 KLHL31 PKDCC TRMT9B LAMTOR3 ASIC3 MYO15B ME2 H1-3 COL16A1 PGAP3 ITPR1 HCN4 ARPC5 SETBP1 MYOZ2 STIM1 MAP1LC3B XPO4 RCOR2 LRRC2 ANKZF1 PHRF1 POMT1 IDH3A H1-4 MDK TSLIG3A LAMA4 MPP1 AMHR2 CNOT11 XKR4 CDC42BPG ATOH8 PABPC1L CA12 TLR3 GTF2H5 HADHB ANTXR2 TONSL POLRMT TRIL ANKS3 SYNDIG1 S100A6 SLC12A6 CDYL2 TMSB4X TMEM258 CEP72 BTBD1 ATG4A LGI2 ZGPAT SGCD SCNN1D GPR137B SREBF1 CEACAM19 ZFP57 PPP1R3G SHROOM4 KIFAP3 FAM162A CAMK2D CEP295NL PNCK CFAP58 STXBP6 COX6A1 TSHZ2 PIDD1 MFSD6 PCDHB2 HOMER1 PSTPIP2 SAMTOR TRPV1 LOC122526780 FANCA ACOX2 FBXO17 TK1 E2F1 DLK2 TP53I11 DYNLT3 UBXN11 TUBB2A VPS29 IGFBP6 IGSF9B SLCO3A1 ITM2B KLHDC8B PKD1 PLCB2 HERPUD1 STX2 ATP8B3 CCN1 MAP3K20 MSANTD3 PHTF2 BNIP3 WDR90 PDE8B FAM78A TPI1 PSD NLGN1 PDLIM5 SLC6A4 ARHGAP19 GASK1B PIK3CB SLC26A2 TMSB10 FLNB UBE2A HAUS5 MYO5C NANOS1 PRIMA1 CDCA4 FGF9 NEK7 SLC6A6 ATG16L2 PRKRIP1 SLC35A5 DAPK2 GLIS3 BMP2K EEPD1 RPS27L KCNC3 AGTPBP1 LRRC8B PRPS1 FRMD3 VCAM1 DGKI FGF1 SAR1A PFKFB3 TGFB2 LRRC10 ZNF469 ADCY6 P3H2 ELF3 RIOX2 ABCA7 UBE2G1 C7 SPEG HYCC1 ARK2C ATP1B3 METTL5 MYLIP HOPX WASHC1 VSNL1 EIF4E3 KCNS2 FADS2 FBXO33 CHTF18 DHRS9 KCNJ5 HIVEP3 NAPRT SNX18 RETREG1 FEN1 PTP4A3 BRINP3 LZTS3 VKORC1L1 KGD4 CBX7 RRAD TROAP CDAN1 MICALL2 PLCE1 ABCC10 B3GLCT OSTC DHRS7 GAD1 TMED10 NUDT4 FBXO40 CDK7 NCAPH2 ST6GAL2 WNT2B MGAT5 GABRA4 FRMD4A MTPN UAP1L1 SLC25A14 KCNMB4 POMZP3 SERINC1 LAMC2 CNN3 ALDH1A3 AK2 CCDC57 CLIC5 DAPK3 MYO19 TECRL TEDC2 RNF19B MGLL TM2D2 NEBL PGK1 CACNA1G SAPCD2 SLC27A3 CHDH BICDL1 FAM177A1 MELTF H2AC13 FANCE CPE DYNC1LI1 MEGF9 CCDC136 ARHGEF39 CDK10 ABCG1 PLEKHB2 SOD3 SLX9 MMP1 GNS RPS6KL1 XRCC3 PRSS8 NFASC PITX2 LPAR3 CDC45 CALD1 ZMIZ1 MYRF SPRY1 KCNA4 GALNT18 DDOST SH3GLB1 METTL25B KLF6 E2F2 FSTL1 PTP4A1 KCNIP2 SVEP1 PNPLA7 COBL NIPSNAP3A DOK4 CD47 HDX PTPRU CFAP410 SUSD5 CD59 AMPH MLXIP RPIA H2AC4 RAD54L HTRA3 IGDCC4 EFNA5 GFOD1 EPOP IGFBP7 HNMT CSPG4 SCARA3 ARRDC4 RTN4 CREM SH3GL3 FGF12 DDX11 LNPK NDUFB4 DENND1B UCK1 PPAN ALDH9A1 CITED4 PROS1 SACS DAB1 DUSP5 ARHGAP29 KIF7 TENM2 CDK6 NR2F2 PPP1R3D MCCC2 ATAD3B FOXO1 MSN COX6A2 FHL1 LYPLAL1 PRX CEBPD SLC2A4 LMBRD1 VARS2 ARHGEF1 LRCH2 RBP1 RAC1 MYH7B EEF1D SMAD6 SLC22A15 SPPL2B SPHKAP NOP10 TEDC1 SPACA6 STAT1 LGALS3 GRAMD2B ZNF519 GPC6 CDH4 ZC3H18 GABRB1 DUS3L MANF HYI ACTC1 RORA SKIL DNAH1 VIM VEPH1 PAK2 GBE1 SPATS2L JAM2 PPP2R2A FIGN AP5B1 MROH1 PTEN HEXD TNXB CDK20 SGCB LPL A4GALT LIN7A MT1E LAD1 LIFR RALA ARAP2 RBMS3 CCDC40 LOXL4 EPHA3 KIF22 SNCAIP PVR UBE2D2 ATAD5 IRX5 CCZ1B SH3RF1 DNM1 PCDHGB6 KPNA4 KLHDC4 RASL10B DSEL CYB561 SCFD1 ACAP3 TMEM70 ATP2C1 ADGRL2 ALPK3 SPCS3 PIGQ TLL1 DNAJC3 NOVA1 ASPRV1 CCDC22 BRAT1 NOS1AP CLDN1 FLT1 ABHD12 ESPL1 GHR MYH6 CIAO3 NAV2 PIF1 PASK MAP6 GPR157 MUTYH NCOR2 SRD5A3 PDIA6 NEIL2 RBM38 CPD SCARB1 FAM241A THOC6 SLC27A6 ARFGAP1 ARFGEF3 NDOR1 LLGL2 NDNF SLFNL1 CASP7 PLCXD1 MIGA2 DDIT4 ROCK2 PRKACB MAPKBP1 AMDHD2 NFIA MAP3K14 NT5DC1 KATNAL1 ANKRD33B TRIQK NXPH2 ASTN1 TNNT1 TMEM176B EXOG B2M RARA PPFIA4 TMEM176A PEA15 PTPRZ1 PAM MBNL1 CABIN1 ADD2 PRSS23 STT3B RECQL4 ARID3B CHP1 B3GNT2 EXTL1 BICC1 SLC5A1 DOT1L ANK3 ATP11A SHMT1 ADGRG6 EXT1 DEGS1 UBE2E3 PTPN3 PDE4B CALU SLC28A1 DBF4B VCAN TIPE1 DRP2 UCKL1 MYO18A RBM20 CDC123 KLF5 CORIN NTAN1 ARHGAP33 POLD1 REXO2 DACT1 ETS1 SERINC3 ADAMTS13 AKNA TXN PDE1C MOG MTG1 D2HGDH COLGALT2 RNF207 PLXNA4 ANKS6 MCRIP2 FAM167A KLHL13 GBA1 KCTD17 PI4K2B TGFB3 SMG6 PHYH MAD1L1 ATP2A3 MYORG NES DTYMK XBP1

Column: NIHMS1702004-supplement-tables2.xlsx-ATRAvsDMSO-GeneName
Caption: were upregulated on the transcript level as determined by RNA-seq (Figures S3E and S3F; **Table S2**)
Genes (1489): DYNC1LI1 CPPED1 A2M KCTD12 LDAF1 MAN2A1 CHRM2 H3C13 TLL2 CCDC146 XKR5 ITGA5 RECQL4 PON2 ESPL1 KIFC1 EPPK1 N4BP3 CELF2 ENO1 FRMD4A CLDN1 SLC25A14 BICDL1 GPRC5B XRCC3 RBM20 NDUFB4 JAM2 SV2C IQCE RGS6 SCARB2 FST TMEM267 DBP GJA1 AMDHD2 PDCD10 HCN4 SMTN DIAPH2 HOXB4 ID3 IL18BP SLC1A4 SPATA33 MAPKBP1 GABRB1 LYPLA1 SAMTOR ROGDI SLC12A8 DNM1 CBX7 GYG1 CDK7 BEX1 MAN1C1 CHPT1 FBXO17 MFSD6 H3C8 MITF WNT5A ANKRD18A GTF2H5 SUSD5 IGDCC4 BMP7 SH2B1 SCART1 EOGT FBXL6 TSPAN13 SLC39A10 NFIA ELF3 SLC15A2 CHAF1A GPR35 ITGA6 ZBTB17 ZMIZ1 E2F2 DYNC1I1 KCTD17 ARCN1 CDK6 ATP11C STARD8 ABCG1 NANOS1 EPB41 PRNP ADGRG6 APOBEC3C MACIR FAM78A PRIMA1 AK2 ANO5 ATP2C1 PASK BMP2 POC1B ADAMTS1 BMP5 USP53 NCALD ZDHHC11 DOT1L CSGALNACT1 EIF4E3 CAV2 ZNF76 ST3GAL2 SLC35D3 DLC1 CDYL2 ZNF90 MLLT11 TMEM40 BMP2K CCHCR1 RAB9A IRF2BP2 ATG16L2 SYNDIG1 ACAA2 SUPT3H ZNF446 ARHGAP18 SURF6 PFKP EME2 H4C2 DNHD1 PPP2R2B PKD1 GABRE MYO19 MYH6 LAMP2 RAD9A DAP ENPP1 SPPL2B GINS4 NIPSNAP3A MYL12B FNDC5 KCNC3 LAMC2 MYO1B FEN1 CLIC5 COLGALT2 ARF6 PRSS35 EGLN3 NR3C1 MEF2A PRKACB HAUS8 VEGFA LRAT PABPC1L CPE PDE3A CCDC57 PHTF2 EFHD1 PITX2 CHML SKIDA1 PMS2 RABL6 PTP4A3 SORT1 STK38L MATCAP2 HERPUD1 PMP22 SLC12A2 RWDD2A UBTD2 EPHA7 AHNAK2 TGM2 VDAC1 NDRG4 TEDC2 TPM2 ATP8B3 CLK3 B4GALT1 PCDHB16 ZNF726 DLK2 DNAH1 FIGN ANKRD1 FANCG PFAS TRIM9 MCCC2 SPEG MTSS1 ALPK3 WNT5B TMC6 DOCK9 SPX RCOR2 TSPAN11 MB21D2 SEMA3G C21orf58 ARPC1B IFNGR2 THOP1 HEY2 E4F1 CNTNAP3 SPATS2L PPFIA2 KDM6B UBE2R2 DDOST CLGN LRRC2 KCNT1 MCM5 AP1S2 RPIA SYNPO2 CYP1B1 ENTREP2 SESN3 RALA ARAP3 PRSS23 NFATC4 STAT1 CLSTN2 SH3GLB1 TINAGL1 KDR TNFAIP1 RSKR MYOM2 CNN3 FGF1 KLHL31 SNX22 CCDC6 IVNS1ABP VCAN PTPRU ATAD3A FKBP9 HK2 LGALS3 ITM2B ST3GAL1 KCNA4 MAP3K14 PPP2CB TMEM47 ACTR2 SLC27A3 SHC3 SLIT2 SLC2A4 CIAO3 PIF1 REXO2 TMEM163 OST4 COX7A2 ZNF395 ARAP1 CTSC NDNF TMEM263 NDFIP2 PCDH9 PIDD1 MELTF MANF BCL2L11 PDE4B CDH6 IGFBP7 ZNF367 CLASRP FBXL17 PAPLN LONP1 ME1 CDC123 LGALS8 PLCXD3 GUCY1A1 CARNMT1 ATP1B3 SBK1 TIPE1 DNAJC15 TMED10 GASK1B NFE2L2 RNF19B KCNJ12 LENG8 EMP3 STT3B SEC31B SYTL5 TRNP1 PITPNC1 NCAM1 FGF9 TROAP PLXNA4 MSH5 NEIL2 WDR62 DDX60 TSHZ2 TCTA TRMU SCP2 SCNN1D CERS2 KANSL3 PFN2 RNF207 CECR2 MAP3K20 TRPC3 BRAT1 ACTC1 CAB39L PPP1R12C F3 SCD CITED4 KLF6 GPR137B PKDCC CD24 DENND4B RTN3 RAB6B NREP UCK1 NABP1 TGFB2 PRR5 ANKMY1 IRF6 STIM1 GPC6 LACC1 PDLIM5 SCFD1 VIPR1 PAG1 GET4 TSPYL2 POLRMT EPHA3 RORA PIK3CB LAMTOR3 HIVEP3 SYTL3 LZTS2 LIMS2 FLCN SERINC3 SMAD9 MT-CO1 PROS1 KLF5 ARHGEF39 FZD2 COX6A2 CENPM RBMS3 TMEM120B DTD2 TEAD1 SKIL L3MBTL1 B3GLCT SLC2A9 ZNF519 H1-3 SLC27A6 ATP8B1 RAD23B SEMA3D B3GNT2 IGFBP6 TLL1 ATAD5 TRIM58 SHMT1 ARHGEF25 SRGAP1 BRICD5 PLEKHB2 KCNA5 AGTPBP1 KDM3A CD36 DSC3 REC8 LMBRD1 PIM1 UBE2E1 ANK3 NTAN1 CFAP58 KMT2B BHLHE40 TAP1 PNCK ARPC5 FAM171B PPP1R37 TFG SLC5A1 FRMD4B DOK4 PRSS8 DBF4B SSR3 MYO5C MAN1A2 S100A4 TMED2 NEBL JMJD7-PLA2G4B WDR86 PLCE1 MAPK8IP3 RAP2C XKR4 PPP1R3D NUP210 PLXNC1 VCF1 SMAD7 BTBD1 CISH TSC22D1 ARFGAP1 NEK10 SGCB NOP10 KCNQ5 GRAMD2B BRINP3 MIMS2 PALS1 ARPC3 LRATD2 H2AC13 FAM229A LGALSL EYA4 PLPP1 CCDC40 NOS1AP CD109 RAB6A ATP5MC1 LDHA NEB SEMA3A PRMT2IP MXD3 CCDC9 PTEN PDE11A FLT1 NDOR1 ACE2 ATAD1 DNAJB11 PRRX1 EPN3 CTSV ARRDC3 ETFA PLAU LURAP1 RALB AKR1B1 GATB RGMB MOG ENOX1 AKIRIN2 OGFRL1 CALU SMTNL2 PHACTR1 TNNI3K FASN KIAA1614 IGSF9B TNFRSF19 NEURL2 LGI2 DYNC2I1 ADAM23 GUCY1A2 TM2D2 CACNA2D1 KCNMB4 DNAJB9 PPARGC1B ST6GAL1 HSPB7 VWC2 DDAH1 H3C2 TLR3 HTRA3 CD59 NXPH2 PIK3CA GLIS2 ITFG1 MAPK12 YWHAQ VEPH1 COBL MLIP DNAJC3 CPT2 LRRC8B DHRS7 CEP170 PERP SLITRK4 SIPA1L3 CRB2 OSBPL8 CRABP2 S100A10 ADAMTS17 PTP4A1 PRPS1 YWHAB EXTL1 CDC42 PTPRM HHIP POMZP3 ASRGL1 CCN1 NR2F2 D2HGDH PPP1R3G DACT1 PCDHB2 AZIN2 FITM2 NES VAMP3 GAS7 VCAM1 RHPN1 CKB FANCE CXXC1 HDX CDAN1 TMEM139 MBNL1 ITGB1 MED14 LMNB2 CHDH SPRY1 CDH13 NTN4 FAT4 SRD5A3 STAT4 EME1 CEBPD MMP1 BIK RAB18 KRTCAP2 SLCO5A1 SLC6A4 GAB3 LIG1 DAB1 TONSL UCKL1 LRSAM1 HMGB2 HYI RPS27L PCDHB10 DNAH2 LRRC45 IMPACT SMO PDIA3 CSPG4 GAD1 HS6ST1 HTRA1 CASP9 C7 AP1G2 IFITM2 XPO4 NBEAL2 SAPCD2 DDX11 CPD PSD SLC22A15 EPHA6 SLC2A1 PCDHB14 PROM2 MGLL ABCA1 MNT ATP2A3 FAM162A KIF22 TNFRSF21 DIRAS1 CCDC136 HYCC1 VIM ANTXR1 KHDRBS3 PILRB NPPB ZFPM1 RCAN3 ADAMTS13 ITGA10 RAP2A NCKAP1 SAR1A ANTXR2 ASIC3 EDIL3 CHTF18 MYO15B MGAT4C NAA20 PALD1 MPP1 PTPN3 ZC3H18 TRPV1 GNPTAB PSTPIP2 MUTYH SLC38A1 COX6A1 E2F1 SPTBN5 ZDHHC14 PGRMC2 RAB4A GPNMB LPL CASP7 PDE1C ATP1B1 CSPG5 HIC1 WDR4 ARFRP1 NLGN1 AMZ1 UGP2 GSG1 MYORG RGS5 PPP1R3A ABHD12 ASPN TAB2 CCZ1B AVEN SHF SCN9A NMNAT3 SDC2 MEGF9 BICC1 PTPRZ1 CRYZ LMOD1 MROH1 B2M MPP3 RAPH1 TIGD5 PLP2 TRMT9B MLLT6 RHOQ LOXL4 SACS NUS1 EPOP FOSL2 SLC26A2 DPF3 MYO18A ARHGAP33 HOXB3 IDH3A AKNA SH2B3 HMCN1 SLFNL1 WDR54 RARA COL12A1 SVEP1 PPCDC GPR85 HEATR1 RTN4 ZSWIM9 ATG4A SLC2A11 TRABD2B TFPT SMG6 SLC16A3 PHYH TMEM256 ATP13A3 HDAC9 PDE8B SLC16A7 TRIL RWDD2B MYRF DYRK2 AK3 AMPH ITGB8 PPP3R1 LRRC10 BDNF ST8SIA5 LIN7A MYLIP TOX FAM13A MYH7B RAB20 EEF1D NPNT FADS2 TMSB4X TP53I11 SHROOM3 FAM167A ROCK2 CCDC141 SRPX GLIS3 SCARA3 MAPK1 PDIA6 TMEM70 CEP295NL TPI1 ZDHHC2 CEACAM19 ENO2 NUDT1 CDKN1A KCNJ8 NDRG1 PODN ARHGAP19 UHRF1 ARID3B TRAM2 PRKAA2 SGMS1 PTCHD1 KIDINS220 ACOX2 GRIN3A DHRS9 PLEKHA1 ABCC9 COL14A1 LNPK PKMYT1 UAP1L1 MGAT4A STXBP6 GABRA4 ASPRV1 PFKFB3 STC1 YWHAZ GALNT18 LRCH2 EIF1B VIPR2 TMOD2 TXN ASPSCR1 CORIN ARK2C CALD1 ELL2 SLCO3A1 NUDT4 TUBB2A PHRF1 CA12 SAT1 IRX3 UBE2A RAB2A ABCC1 MYL12A SLC6A6 DGKI PALLD ST8SIA2 PLA2G12A FILIP1L FKBP1A CLU PDGFB KIF18B ADAMTS8 RGS4 MMP11 SLC2A13 EIF4EBP2 TICRR SLC44A5 CORO2B MAP3K1 VWDE ARRDC4 LIFR SLC28A1 HECW2 HRH2 SREBF1 CYSTM1 SIVA1 VARS2 PTPN21 ARHGAP45 PGM2L1 TNXB NCOR2 GTF3C6 ADRB2 GREM1 LAD1 SLC30A5 ADM MNMIP1 FOXO1 DERL3 SIRT2 CACNA1H ARL6IP5 NCSTN TENM4 GFOD1 GDF15 PAK2 PPP1R12B BCHE EBF4 PTGER3 HDHD5 BNIP3 ATAD3B FAM107A ADAMTS5 PKD1L2 CACNA1G PCNT WASHC1 SH3RF1 CEP128 CDH4 ANKS3 SNAP91 FER1L5 NEK7 COL2A1 ZSWIM5 TM4SF1 PPIP5K2 SH3GL3 DRP2 GDF2 FDX1 AKAP8L MIGA2 C3orf52 SEC14L5 P2RY11 DBNDD1 KLHL41 C1orf35 TAF1C MMD DUSP5 ABCD4 H3C10 SACK1B CILP SLC30A1 MCRIP2 FBXO40 FZD8 ANXA5 PCGF5 ENOX2 ARHGAP29 GABRB3 RIPOR2 CD47 ARAP2 OPN3 SIPA1L1 CARMIL1 DPY19L1 SLC38A2 UHMK1 AMHR2 JARID2 KLHDC8B ALCAM CFAP410 SEMA5A ZNF653 PPFIA4 TMEM43 SLC35D4 ANO7 DGKD CCDC85C SLX9 APH1B KMT5C GNS GPR157 DOCK5 DKK3 STXBP5 CEP250 NFASC AQP1 TGFB3 FAM241A ABCC10 SETD7 HSDL2 BEND5 NUMA1 EYA1 LGR4 EEA1 PEA15 SGCG TSPAN12 KCNJ2 FBN2 GSE1 RAC1 PCYOX1 MVD LPAR3 C1orf159 NDUFB7 DAPK3 FSCN2 TECPR1 BCKDHB ST6GAL2 PLCB2 CDC45 MAMDC4 MAPK1IP1L SLC44A2 FPGT-TNNI3K PNPLA7 GLYCTK MYOZ2 EEPD1 SYNC ARL4D KLHL13 HSD17B12 EFNA5 CCN4 VPS13D CRIM1 SLC4A7 ATP11A RAD54L RBP1 DLAT FHIP2A HOPX PLCL1 SLFN13 SPRY4 CHRM3 CDK10 HRK MICALL2 NADSYN1 CGNL1 FBXO33 UBXN11 SLC7A2 RRAD KIFAP3 TOB1 OSTC GLRX CCNJ FRY ATOH8 PAM PCDHGB6 FBXL7 TIPARP MT-CO3 GPM6B DDX60L CCDC142 KCNIP2 FGF10 DIMT1 ICMT DENND1B IREB2 KCND3 GCHFR STARD3NL G0S2 HIRIP3 ENKD1 KLHDC4 TIMELESS BCL6 PDHX FNBP1L MOB1B PTPRH NLN MAD1L1 SNX18 CORO6 SFRP5 CREM RBMS2 CCDC22 ZBTB12 BBS7 TECRL PPAN IFI16 ATP5F1B SUN2 LAMA4 RAB5A HSPA5 POFUT4 CDCA4 LANCL1 AKAP12 HADHB STX2 H1-4 PTBP3 ATXN7L2 H4C5 RPS6KA5 GRB7 CNOT11 TEDC1 GBE1 SLIT3 GNAQ ADPRH MANBA KIF7 CHP1 HEBP1 PDE4D MSANTD3 EDA UBE2E3 RIOX2 FSTL1 AIF1L IL17RB TTC31 ADORA2A ACTR10 SLC31A2 ISOC1 THOC3 RBFOX2 METTL5 CXADR ICA1 NINL PDLIM1 VSIR PIGW DYNLT3 RAP1GDS1 HSP90B1 TMEM230 GHR RPS6KL1 SPINT1 EXOC1 CNTN4 REPS2 RET AP5B1 ZC2HC1A GPR39 LRRC8D SPHKAP NRAP RASSF7 SPATA25 ADD2 CD44 ZNF814 MSN PKN3 PTPRG POLE ARFGEF3 TACC3 SIAE ETS1 RETREG1 DTYMK ME2 POMT1 EDNRA WDR90 DTX4 TMEM258 TGFBR2 PRKRIP1 UQCR10 HCN1 FANCA SMS ARHGAP24 MTPN VPS29 SCRIB HAUS5 ALDH1A3 RASL12 CAPN15 PPP1R1A LMO4 GLI4 GHITM MOSPD1 CAPNS1 DHRS3 TNNT1 BRINP2 SEMA3C TMEM63A QRICH2 ENGASE NT5DC1 SLC28A3 KATNAL1 OBSCN KCNV1 ATP6V1E1 ITGB3 APCDD1 LYPD6 AIDA JAG1 PFKL PIP4P2 PCDH17 PIK3R1 SLC12A6 TSLIG3A CDK20 DPYSL5 FGF12 ARHGAP11B SEL1L CDH24 ADGRL2 FAM177A1 YJEFN3 GBA1 FSD2 MYO18B POPDC3 MYBL2 ANXA2 PARM1 ATP5PB PLEKHH1 KCNS2 MCM2 KRT10 ABCA7 PYGO1 RAD51B VAT1L FUCA2 SNX8 MAP1B CAV1 ARID5B NDRG3 RAVER1 CYB561 GABRB2 VKORC1L1 CPT1A AGAP3 SOWAHC PVR SIPA1 HNMT AGAP9 KGD4 COL7A1 TP53I3 SNCAIP PREP LLGL2 MAOA ECI1 USP46 SLC30A9 CCNYL1 H1-5 KPNA4 KAT2B ANKZF1 VSNL1 MT1E H2AC4 CAPN10 EXOG ARMH4 BRF1 AKIP1 METTL25B RBM38 CSAD IRX5 EPHA4 SELENOH SPC24 ADAM10 SGCD RYBP SOD3 CUBN DDIT4 FRMD3 ZGPAT HOMER1 FLNB RHOT2 PRKCH ANKS6 BCL2 PFKFB4 TM7SF3 PPM1L MAP1LC3B ZNF469 DEGS1 PGAP3 S100A6 COL16A1 SERPINH1 DUS3L TMEM44 CAMK2D SLC35A5 FLRT2 RASL10B TUBA1A DSEL STARD4 MGAT5 LZTS3 FNDC4 HDGFL2 HEATR5A TMTC1 DHRS13 CYP26B1 FHIP1A SPCS3 NAV2 PGK1 RANBP9 PRX P3H2 CMYA5 H2BC13 DIPK2A TBC1D7 IDE PLSCR1 NFKB1 SERINC1 HTATIP2 FZD7 ZNF707 ARHGAP31 LAMB1 GPD1L CEP72 SPRY2 POLD1 NOVA1 OTUD1 TMSB10 NCAPH2 COL19A1 CAPN2 CITED2 CNOT6 LRRC4B UBE2D2 TARS3 PPARD ADAM9 CEP131 CABIN1 TK1 PLCXD1 SORBS2 ITPR1 KDM2B RELT WNT2B KCNJ5 IER3 IGFBP4 PPP2R2A ABTB3 ASTN1 CDT1 SHROOM4 VMAC ACAP3 COL8A1 SIAH2 TRIQK PPP2R3B NAPRT THOC6 MDK FAM149A GPC4 FHL1 DGKQ TOM1 MEIS2 RARB MTG1 ADAMTS14 MAPRE2 MXRA5 RORB HSPG2 ALDH9A1 PARVA RADIL PLD5 ETV1 TRIOBP DIP2A LGMN GRK5 HSPB3 SELENOO ZFP36L1 DAPK2 PIGQ EXT1 GLS RCAN2 LRRC7 ANKRD33B SCARB1 KRABD3 STAM JAZF1 PI4K2B SETBP1 TNFAIP3 DAB2 CALR UPB1 SFI1 GALC ANOS1 H3C12 SMAD6 TENM2 A4GALT UBE2Q2 EMC9 CD274 ZFP57 TXLNB MLXIP ARHGEF1 XRCC4 RBM19 ATP5MK ZNF316 MAPK13 LACTB TMEM176A NDUFB3 MYCN TMEM176B ATP5MF HEXD LONRF1 ADCY6 CDC42BPG GPRC5C CAMK1D SPOCK1 CCDC12 UBE2G1 CERS4 ITGA11 TTLL7 PHGDH VSTM2L SPACA6 TTC21A MAP6 LYPLAL1 ZNF692 XBP1 CHSY3 TCAIM
